Gene lists read by software from the paper's tables and supplementary files (Rummagene). Names were converted to human gene symbols, whatever the organism studied; row order is not kept.

Genes (27): B2M, CARD11, CBLB, CCR7, CD28, CD58, CDKN2A, CSNK1A1, DNMT3A, EP300, FAS, FYN, GATA3, GPR183, HLA-A, HLA-B, IDH2, IKZF2, IRF2BP2, PDCD1, PRDM1, PRKCB, RHOA, STAT3, TNFAIP3, TP73, VAV1
Column: jslrt-60-66.nxml--Pathway
Caption: somatic alterations, identified a number of novel drivers, and characterized their unique genetic features6 (**Table 1**)TCR/NF-κB pathwayPRKCBCARD11VAV1CD28RHOAFYNCSNK1A1TNFAIP3CBLBChemokine receptorCCR7GPR183Tumor suppressorCDKN2ATP73Transcriptional regulationIRF2BP2GATA3PRDM1IKZF2Other signalingSTAT3Immune evasionPDCD1CD58B2MHLA-AHLA-BFASEpigenetic regulationDNMT3AIDH2EP300

Paper: PMC7596910
